Gene lists read by software from the paper's tables and supplementary files (Rummagene). Names were converted to human gene symbols, whatever the organism studied; row order is not kept.

Genes (6): EGFR, FAP, MSLN, MUC1, PSCA, ROR1
Column: fimmu-13-903562.nxml--Target_antigen_in_CAR-T
Caption: tissues, supporting the concern for on-target – off tumor mediated side effects (100–102) ( **Table 2**)  Expression of TAAs in healthy tissuesEGFRMUC1MSLNHer2 (ERBB2)FAPROR1EphA2CEAPSCACD80/CD86

Paper: PMC9201083
